Gene lists read by software from the paper's tables and supplementary files (Rummagene). Names were converted to human gene symbols, whatever the organism studied; row order is not kept.

Genes (7): SIRT1, SIRT2, SIRT3, SIRT4, SIRT5, SIRT6, SIRT7
Column: oncotarget-08-74359.nxml--Sirtuins
Caption: all sirtuins except SIRT5 and SIRT7 were associated with OS (n = 532, Table **10**)  Correlations of sirtuins with OS in GC stratified by HER2 statusSIRT1SIRT2SIRT3SIRT4SIRT5SIRT6SIRT7

Paper: PMC5650347
